Paper: PMC9490025
Gene lists read by software from the paper's tables and supplementary files (Rummagene). Names were converted to human gene symbols, whatever the organism studied; row order is not kept.

Column: Table_2.XLSX-Up_gene_GO-CC-overlapGeneList
Caption: expressed lncRNA and mRNA in LCPD. According to the microarray data, a total of **2**  Click here for additional data file
Genes (6): CCDC68 CEACAM8 COL6A6 ERVW-1 PIK3R1 RASD1

Column: Table_2.XLSX-Up_gene_GO-MF-overlapGeneList
Caption: expressed lncRNA and mRNA in LCPD. According to the microarray data, a total of **2**  Click here for additional data file
Genes (15): CCR10 CYP4B1 DDIT4 KLF15 NKX6-2 OLIG3 OSTN P2RY14 PAPPA2 PDE7A PIK3R1 PLCL2 RASD1 SLC25A25 TENT5C

Column: fped-10-974547.nxml--Unnamed_0
Caption: we finally found 14 differentially expressed mRNAs possibly involved in the pathogenesis of LCPD (**Table 4**)  Concerned differentially expressed mRNAsACTA2ACTN1CD44COL4A1CSRP1FLNAILKITGA5MRVI1MYL9PDGFRBRRASTLN1VCL
Genes (14): ACTA2 ACTN1 CD44 COL4A1 CSRP1 FLNA ILK IRAG1 ITGA5 MYL9 PDGFRB RRAS TLN1 VCL
